Source: Rummagene, which extracts columns of genes from supplementary tables. Genes are given as human symbols even where the study used another organism, and not in the table's order.

Genes (14): CCK, DDR1, EGFR, IGF1R, KDR, LTK, MET, MUSK, NGFR, PDGFRB, RET, ROS1, RYK, TIE1
Column: ijms-17-00972.nxml--RTK_Superfamily
Caption: recent studies on the antifibrotic effects of TKIs in renal disease are listed in **Table 2**  Effects of TKIs in animal models of renal diseasePDGFR, EGFRPDGFRVEGFRPDGFR,EGFREGFR

Paper: PMC4926504
